Paper: PMC5131338
Gene lists read by software from the paper's tables and supplementary files (Rummagene). Names were converted to human gene symbols, whatever the organism studied; row order is not kept.

Column: srep36766-s2.xls-Supplementary_Table_S1-Human_ortholog
Caption: Supplementary Table 1
Genes (2299): A2M AACS AAK1 AAMP AAR2 AARS1 AASDHPPT ABCA13 ABCB6 ABCB8 ABCC10 ABCC11 ABCD1 ABCD4 ABCF1 ABCF2 ABCF3 ABCG5 ABHD1 ABHD16A ABHD4 ABL2 ABLIM1 ABRA ACAD8 ACADM ACADSB ACADVL ACAP1 ACAT1 ACBD4 ACCS ACLY ACO2 ACOT8 ACOT9 ACOX1 ACOX3 ACP3 ACP5 ACP6 ACP7 ACSF3 ACSL1 ACSL3 ACSS2 ACTL6B ACTR3 ACTR6 ACY1 ADA ADAD1 ADAM22 ADAM9 ADAMTS9 ADAT2 ADCY8 ADGRG1 ADHFE1 ADK ADPGK ADRM1 ADSL AFDN AGAP1 AGK AGL AGMO AGPAT2 AGRN AGXT AHCY AHR AIFM1 AIMP1 AIPL1 AK1 AKAP1 AKAP10 AKAP12 AKAP17A AKIRIN1 ALDH1A2 ALDH3A2 ALDH5A1 ALDH6A1 ALDH9A1 ALDOA ALG11 ALG12 ALG2 ALG5 ALG6 ALG8 ALG9 ALK ALKBH1 AMDHD1 AMMECR1 AMOTL2 AMPD2 AMPH AMT ANGEL1 ANK2 ANKFN1 ANKFY1 ANKHD1 ANKIB1 ANKLE2 ANKMY2 ANKS1B ANKS6 ANKZF1 ANLN ANOS1 ANP32A ANP32B ANXA13 AP1M1 AP2A2 AP2M1 AP3B1 AP3M1 AP3S2 APC APEH APEX1 APMAP AQP8 AQP9 AQR ARAP2 ARFGAP2 ARFGEF1 ARFGEF3 ARFIP2 ARGFX ARHGAP39 ARHGAP44 ARHGAP5 ARHGAP6 ARHGEF12 ARHGEF19 ARID1B ARID2 ARID4B ARIH1 ARL2 ARPC1B ARPC4 ARPP19 ARRB1 ARRDC1 ARRDC2 ASAH1 ASB2 ASCC1 ASCL5 ASH2L ASIC5 ASNS ASNSD1 ASPG ASPHD2 ASPM ASPSCR1 ASTL ATAD2 ATAD3B ATAT1 ATG2A ATG3 ATG4A ATG5 ATG7 ATG9A ATL2 ATM ATP10B ATP13A1 ATP13A3 ATP1A4 ATP1B4 ATP2A1 ATP5F1A ATP5F1B ATP5F1C ATP5F1D ATP5IF1 ATP5MC1 ATP5MG ATP5PB ATP5PO ATP6V0B ATP6V0C ATP6V1A ATP6V1B2 ATP6V1D ATP6V1H ATP7B ATP9A ATPAF2 ATR ATRN AVL9 AVPR1B B4GALT7 B9D1 BAAT BACE1 BAG2 BAIAP3 BARHL1 BAZ1A BAZ2B BBS1 BBS4 BCAS3 BCAT1 BCKDHA BCKDHB BCL11A BCO2 BEST2 BIRC5 BKGD BLM BLOC1S1 BLTP1 BLTP2 BLTP3B BMPR2 BMS1 BRD7 BRIX1 BROX BSDC1 BTBD7 BTRC BUB1 BUB3 BYSL C19orf47 C1GALT1 C1QBP C7orf25 C9orf72 CA4 CACNA1A CACNA1F CACNA1I CACNA2D1 CACNB3 CACTIN CAD CADPS2 CALML3 CALR3 CAMK2G CAMKK1 CAMKMT CAP1 CAPN3 CAPZB CARMIL3 CARS1 CASP2 CAT CAV2 CC2D1A CCDC186 CCDC47 CCDC51 CCDC59 CCDC6 CCDC85A CCKAR CCNB1 CCND3 CCNH CCNT1 CCNT2 CCS CCT6B CCT7 CCT8L2 CCZ1B CDA CDC14B CDC16 CDC40 CDC45 CDC73 CDHR5 CDIPT CDK11A CDK12 CDK14 CDK5RAP3 CDK6 CDK7 CDT1 CDX1 CEBPZ CELF2 CELSR3 CENPA CENPF CEP104 CEP250 CEP97 CERCAM CERKL CERS4 CFAP20 CFAP36 CFP CH25H CHAC1 CHAT CHCHD10 CHCHD4 CHD1 CHD4 CHD8 CHEK1 CHI3L1 CHIC1 CHID1 CHKA CHMP2B CHMP6 CHP1 CHPT1 CHRNA1 CHSY1 CHTF18 CHTF8 CIAO2B CIP2A CISD2 CIT CKAP5 CKMT1A CLASP2 CLCN5 CLCNKA CLEC18A CLEC18C CLEC19A CLK3 CLN3 CLP1 CLPP CLPTM1L CLPX CLSPN CLSTN1 CLTCL1 CLUH CLYBL CMTR2 CNDP2 CNGA4 CNGB1 CNIH2 CNKSR2 CNN2 CNNM3 CNOT1 CNOT2 CNOT8 CNPPD1 CNPY4 CNTD1 COASY COCH COG2 COG3 COG4 COL4A2 COMTD1 COPA COPB1 COPB2 COPG2 COPS3 COPS6 COQ4 COQ6 COQ7 COQ8A CORO1B CORO7-PAM16 COX10 COX4I1 COX6B2 CPB1 CPEB4 CPNE5 CPSF6 CPT2 CPTP CREB3 CREB3L1 CRELD2 CREM CRIM1 CRLS1 CROT CRYAB CRYZ CS CSK CSNK1D CTDSPL2 CTH CTNNA3 CTNNB1 CTPS1 CTR9 CTSA CTSB CTSC CTSH CTSO CTSZ CUBN CUL4A CUTC CUX2 CWF19L1 CYB561 CYB5D2 CYB5R1 CYFIP2 CYLD CYP27B1 CYP4V2 D2HGDH DAAM1 DAB1 DAGLB DAO DARS1 DBH DBR1 DCAF1 DCAF7 DCAKD DCTN1 DCTN6 DCUN1D1 DCXR DDR1 DDX1 DDX10 DDX11 DDX17 DDX20 DDX23 DDX39B DDX4 DDX43 DDX6 DDX60 DEF8 DENND2A DENND4B DENND6A DERA DESI2 DGCR8 DGKE DGKH DHCR7 DHRS1 DHRS12 DHRS13 DHRS7B DHRS9 DHTKD1 DHX15 DHX16 DHX34 DHX40 DHX9 DIP2B DISP2 DLAT DLST DMGDH DMWD DMXL2 DNAJA1 DNAJB11 DNAJC10 DNAJC12 DNAJC13 DNAJC14 DNAJC2 DNAJC21 DNAJC25 DNAJC9 DNASE2 DNM2 DNMBP DNTTIP1 DNTTIP2 DOCK2 DOCK8 DOCK9 DOP1A DOT1L DPAGT1 DPF2 DPH2 DPH5 DPH7 DPP3 DPP9 DPY30 DPYD DRAM1 DRAP1 DRC4 DRG1 DSCAM DSCC1 DST DTNA DUOX2 DUOXA2 DUS3L DUSP11 DUSP12 DUSP18 DVL3 DYM DYNC1H1 DYNC2H1 DYRK3 E2F4 E2F7 ECH1 ECHDC1 ECHDC2 ECI2 ECT2 EDA EDEM1 EDEM2 EEA1 EED EEF1A1 EEF1D EEF1G EEF2 EEFSEC EEIG1 EFHD1 EFL1 EFNB2 EFR3B EFTUD2 EHD4 EI24 EIF2A EIF2AK3 EIF2AK4 EIF2B1 EIF2B3 EIF2B4 EIF3A EIF3C EIF3F EIF3G EIF3M EIF4A2 EIF4A3 EIF4E EIF4E2 EIF4G1 EIF6 ELAC1 ELAPOR1 ELAVL4 ELF5 ELMO2 ELOB ELOVL3 ELOVL6 ELP1 ELP2 ELP3 ELP4 EMC1 EMC2 EMC4 EMC9 ENO2 ENOPH1 ENPP6 ENPP7 ENTPD1 ENTPD6 EPB41 EPG5 EPHX1 EPN3 EPS15L1 EPS8 ERAP1 ERBB2 ERC1 ERCC3 ERCC4 ERCC6L2 ERGIC2 ERI1 ERMP1 ERP44 ESF1 ESPL1 ETF1 ETFA ETNK1 ETV6 EVI5 EXD3 EXOC4 EXOC5 EXOC6B EXOC7 EXOSC1 EXOSC6 EXOSC7 EXTL3 FA2H FAAH FAAH2 FADS3 FAF1 FAH FAM135A FAM151A FAM161B FAM3C FAM43B FAM50B FAM76B FAM91A1 FAN1 FANCD2 FAR1 FARS2 FAXC FAXDC2 FBLIM1 FBXO11 FBXO25 FBXO30 FBXW7 FBXW9 FCHO1 FDPS FDXACB1 FERMT1 FEZ1 FGD3 FGFR2 FGR FHDC1 FHIP1B FHL2 FILIP1L FITM1 FKBP10 FKBP2 FKBP4 FKTN FLCN FLII FMNL1 FMO2 FNBP1 FNDC3B FNIP1 FNTA FNTB FOLH1 FOXA1 FOXB1 FOXJ1 FOXJ3 FOXO3 FOXP3 FPGS FPGT FRAS1 FRMD4A FRMD6 FRMD8 FRMPD4 FRS2 FRYL FTL FTSJ1 FUBP1 FUBP3 FUT1 FUT7 GABBR2 GABRA3 GABRB2 GAD2 GALE GALNT1 GALNT5 GALR1 GALT GANC GAPDH GAPVD1 GARS1 GART GATA3 GBA2 GBE1 GBF1 GCC1 GCH1 GCLM GCN1 GCNT7 GDA GDE1 GDF15 GET3 GET4 GFI1 GFPT1 GGA2 GGT6 GINS3 GIPC3 GIT2 GK GLB1L GLCE GLDC GLG1 GLI2 GLIPR1L1 GLIS2 GLRX GLRX3 GLS2 GLUD1 GLUL GLYCTK GMDS GMEB2 GMIP GMPPA GMPS GNA13 GNL2 GNL3L GNPDA1 GNPNAT1 GOLGA3 GORASP2 GOSR1 GPATCH1 GPHN GPHRA GPI GPN3 GPR19 GPS1 GPT GPX4 GRAMD4 GRB10 GRIA4 GRK3 GRK4 GSKIP GSTZ1 GTF2H3 GTF2H4 GTF3C3 GTF3C5 GTPBP1 GTPBP2 GTPBP3 GULP1 GUSB GYG2 GYS2 H1-8 H2AC1 H2AJ H2AZ2 H2BC1 H2BW1 H2BW2 H4C16 HACL2 HADH HADHA HADHB HARS1 HBS1L HCFC2 HDAC11 HDAC5 HDAC6 HDLBP HEATR1 HEATR5A HECA HECTD1 HEMK2 HERPUD1 HEXA HEXD HGD HHAT HIBCH HID1 HIF3A HINT1 HIP1 HIPK1 HIRA HLCS HLF HM13 HMBOX1 HMGCS2 HMX2 HNF4A HNRNPL HNRNPU HPD HPGDS HPRT1 HPS5 HRG HRH3 HS3ST3B1 HSCB HSD17B10 HSD17B8 HSF4 HSP90AA1 HSP90B1 HSPA1L HSPA5 HSPA9 HSPB2 HSPB3 HTATIP2 HTR1A HTR3D HTR5A HTR7 HYAL3 HYOU1 IARS1 ICMT IDE IDH1 IDH3A IDH3B IDH3G IDI2 IFI30 IFIH1 IFT122 IFT46 IFT56 IFT70A IFT81 IFT88 IGBP1 IGSF10 ILF2 ILK IMMT IMP4 IMPA2 INMT INPP4A INPP5A INPP5E INPP5F INTS1 INTS13 INTS2 INTS3 INTS5 INTS7 INTS9 INVS IP6K3 IPMK IPO13 IQGAP2 IQSEC2 IRF2BP1 IST1 ISY1-RAB43 ISYNA1 ITFG1 ITGA3 ITPR2 IVD IVL IVNS1ABP JAGN1 JMJD8 JOSD2 JPH4 KANK1 KANSL3 KARS1 KAT6B KAT8 KATNAL1 KCMF1 KCNC4 KCND3 KCNF1 KCNH2 KCNH5 KCNJ16 KCNK12 KCNK18 KCNK3 KCNK7 KCNN4 KCTD10 KCTD13 KCTD16 KCTD20 KCTD7 KDELR1 KDELR2 KDM1B KDM2B KDM4D KDM6A KDM8 KIAA0930 KIDINS220 KIF13B KIF15 KIF1B KIF21B KIF24 KIF26B KIF4B KIF5C KIFC1 KLC3 KLHDC8A KLHL2 KLHL20 KLHL8 KMT2D KNTC1 KSR1 KTI12 KYAT1 L2HGDH LACTB LAMA1 LAMA5 LAMTOR2 LARGE1 LARP1B LARP4 LARS1 LARS2 LCLAT1 LCOR LDB2 LDHD LDLR LETM1 LGALS3 LGALS3BP LGALS9C LHCGR LHPP LHX4 LIMCH1 LIPE LIPT1 LITAF LMAN1L LMAN2L LMBR1L LMF1 LMLN LMNB1 LNPK LONP1 LONP2 LORICRIN LPGAT1 LPIN3 LRCH1 LRIG1 LRRC20 LRRC57 LRRC59 LRRC9 LRRK1 LSG1 LSM14A LSM3 LTN1 LUC7L3 LVRN LYPLAL1 LYST MAB21L3 MAGI2 MALT1 MAN1A1 MAN1B1 MAN1C1 MAN2B1 MAP1A MAP1LC3A MAP2K1 MAP2K7 MAP3K4 MAPK1IP1L MAPK7 MAPK8IP3 MAPKAP1 MAPKAPK2 MARCHF6 MARS1 MARS2 MAST1 MAT1A MATN2 MAU2 MAX MBLAC1 MBNL3 MBOAT1 MBTPS2 MCAT MCCC1 MCCC2 MCEE MCF2L2 MCHR2 MCM3 MCM3AP MCM4 MCM7 MDH1B MDH2 MDN1 ME1 MEAK7 MECR MED13L MED15 MED18 MED19 MED20 MED6 MEGF11 MEGF6 MEGF9 MEIS3 MEMO1 MEP1A MEP1B METAP1 METTL1 METTL13 METTL16 METTL17 METTL8 METTL9 MFSD11 MFSD12 MFSD6 MGA MICU3 MIF MIGA2 MINK1 MIOX MISO1 MKNK2 MKRN1 MLXIP MMAB MMADHC MMD MMP19 MMUT MNAT1 MNMIP1 MOB2 MOB3B MOCOS MOCS1 MOCS3 MOGAT2 MON1A MON2 MOSPD3 MPDZ MPI MPPED1 MPV17L2 MROH2A MRPL12 MRPL15 MRPL17 MRPL19 MRPL2 MRPL37 MRPL43 MRPS15 MRPS16 MRPS35 MSH4 MSH6 MSI2 MSN MSX1 MTARC1 MTARC2 MTCH1 MTERF4 MTFP1 MTG2 MTHFD1L MTMR1 MTMR7 MTO1 MTRF1 MTRFR MTSS2 MTX2 MTX3 MUC12 MUC16 MUC4 MUSK MVB12B MVK MXD3 MYBBP1A MYCBP2 MYEF2 MYH15 MYLK MYO1G MYO5C MYO6 MYO7B MYRF MYT1 NAA25 NAA30 NAA35 NAA80 NAB1 NADK2 NAE1 NAGK NAGLU NALCN NAPEPLD NAPSA NARS1 NASP NAT10 NAT9 NAV1 NBAS NBEA NCAM1 NCAPD2 NCAPG2 NCBP1 NCKAP1L NCLN NDOR1 NDST1 NDUFA10 NDUFA6 NDUFAB1 NDUFAF1 NDUFAF7 NDUFB7 NDUFB9 NDUFS1 NDUFS7 NDUFV1 NECAP2 NEDD4L NELL1 NEMF NEMP2 NEO1 NES NFASC NFIL3 NFKBID NFX1 NFYA NFYC NGLY1 NID1 NIFK NIM1K NIN NIP7 NIPAL4 NIPBL NIT1 NKX2-4 NKX6-1 NLE1 NLK NMT2 NMUR1 NOA1 NOB1 NOC2L NOC3L NOC4L NODAL NOL6 NOL9 NOLC1 NOM1 NOP2 NOP56 NOP58 NOS1AP NOSIP NOTO NPAS4 NPDC1 NPEPPS NPHP1 NPHS1 NPHS2 NPLOC4 NPR2 NPRL2 NPY5R NR1D2 NR2C1 NR6A1 NRDE2 NSF NSFL1C NSUN2 NSUN4 NT5C2 NT5C3B NTHL1 NUCLEOLIN NUDT10 NUDT13 NUDT19 NUDT8 NUDT9 NUF2 NUMB NUP153 NUP155 NUP205 NUP210L NUP50 NUP54 NUP58 NUP62CL NUP93 NUP98 NWD2 OAT OBSCN OGA OGDH OGT OLFML1 ORC1 ORC2 ORC5 OSBP OSBPL8 OSBPL9 OSCP1 OSGEP OSGIN2 OTUB1 OTUD5 OXCT2 OXTR P4HB PA2G4 PAAF1 PABPC4L PABPN1 PACS2 PAFAH1B1 PAICS PAK5 PALS1 PAPLN PAPOLG PAQR3 PAQR6 PARD3B PARD6A PARG PARK7 PARN PARP1 PARS2 PARVB PAX7 PAX9 PBK PBLD PBRM1 PC PCBP4 PCCA PCCB PCGF3 PCID2 PCK2 PCNX4 PCSK7 PCYT1A PCYT2 PDCD10 PDCD11 PDCD6 PDCD6IP PDE12 PDE1B PDE2A PDE7A PDHA2 PDIA4 PDIA6 PDK2 PDPK1 PDPR PDS5B PDSS1 PEBP1 PELI1 PEPD PER3 PERP PEX13 PFKFB1 PGAM5 PGAP2 PGAP4 PGGT1B PGM2L1 PGP PGRMC2 PGS1 PHACTR4 PHF10 PHF8 PHKG2 PHLPP1 PHYHIP PI4K2A PI4KA PIAS1 PIEZO2 PIGC PIGG PIGL PIGM PIGN PIGT PIGV PIK3C2A PIK3C3 PIK3R4 PIM1 PINK1 PINX1 PIPOX PISD PITPNB PITPNM1 PITX1 PKLR PKM PKP2 PLA2G6 PLBD2 PLCE1 PLCL1 PLCXD3 PLD1 PLD4 PLEKHG2 PLEKHG5 PLK1 PLK4 PLPP7 PLPPR3 PLRG1 PLXDC2 PLXNB3 PMM1 PMVK PNISR PNKP PNN PNO1 PNPLA1 PNPLA6 PNPLA8 POGZ POLA1 POLD1 POLD2 POLE POLE2 POLG POLH POLK POLQ POLR1A POLR1C POLR2A POLR3A POMGNT1 PON2 POR POU3F3 PPA1 PPAN PPARD PPCS PPFIBP2 PPIB PPIL2 PPM1D PPM1G PPME1 PPP1R11 PPP1R12B PPP1R2 PPP1R21 PPP1R37 PPP1R3E PPP1R8 PPP1R9A PPP2CA PPP2R2C PPP2R3A PPP2R5C PPP5C PPP6C PPP6R3 PPTC7 PRCP PRDM2 PRDM4 PRDX6 PRICKLE2 PRKAA2 PRKAG1 PRKAR1A PRKCD PRKCH PRKCSH PRKCZ PRKD1 PRKDC PRKG1 PRLHR PRMT7 PROM2 PROP1 PRPF19 PRPF3 PRPF31 PRPF39 PRPF4 PRPF40B PRPF8 PRPS1 PRR5-ARHGAP8 PRRC1 PRXL2A PSD3 PSEN2 PSMA3 PSMA4 PSMA6 PSMA8 PSMB2 PSMB4 PSMC1 PSMC2 PSMC5 PSMD1 PSMD11 PSMD2 PSMD3 PSMD6 PSMD7 PSME4 PSPH PTBP3 PTCD3 PTCH1 PTCHD1 PTK2 PTPA PTPN14 PTPN22 PTPN23 PTPN4 PTPRB PTPRC PTPRE PTPRH PTPRN PTPRT PTRHD1 PTTG1IP PUM3 PURB PURG PYGB PYROXD2 QARS1 QKI QSOX1 QTRT2 R3HDM2 RAB11FIP4 RAB14 RAB21 RAB26 RAB27A RAB2B RAB33B RAB35 RAB3GAP2 RAB3IL1 RABEP2 RABGGTA RACK1 RAD17 RAD21L1 RAD23B RAD50 RAD54L RAD54L2 RAD9A RAE1 RALGAPB RANBP17 RANBP3L RAP1GAP RAPGEF1 RAPGEF4 RARS1 RASA4 RASAL2 RASSF1 RASSF8 RB1CC1 RBFOX3 RBM19 RBM25 RBM28 RBM39 RBMS2 RBPJ RC3H2 RCC1 RCE1 RECQL REM2 RERG REV1 REXO5 RFC5 RFT1 RFX2 RGPD6 RGS20 RGS6 RGS9 RHBDF2 RHBG RHEBL1 RIC1 RILPL1 RIMS3 RINL RIOK3 RIOX2 RIPOR1 RLIM RMC1 RMDN3 RNASEH2A RNF11 RNF13 RNF133 RNF141 RNF145 RNF146 RNF170 RNF19A RNF20 RNF207 RNF25 RNGTT RO60 ROBO2 ROGDI RORA RPAP2 RPF1 RPGRIP1L RPH3A RPL17 RPL18A RPL19 RPL23 RPL23A RPL27A RPL30 RPL4 RPL5 RPL6 RPL7A RPL9 RPLP0 RPLP1 RPLP2 RPN2 RPP30 RPS11 RPS14 RPS16 RPS19 RPS2 RPS20 RPS27A RPS5 RPS6 RPS6KA3 RPS6KA5 RPS6KB2 RPSA RPTOR RPUSD2 RRAGC RRAS RRM1 RRN3 RRP12 RRP9 RSBN1L RSPRY1 RSRC2 RSRP1 RSU1 RTRAF RUBCN RUNDC1 RUVBL2 RYK SACM1L SALL2 SAMD4A SAMD8 SAMHD1 SAMM50 SAP30BP SAR1A SARM1 SARNP SART3 SAT1 SAV1 SBDS SBK1 SBNO1 SBSPON SCAPER SCARB2 SCCPDH SCD SCD5 SCFD1 SCNN1D SCP2D1 SCYL1 SCYL2 SDF2 SDHA SDHC SDK1 SDR42E2 SEC14L1 SEC16A SEC22C SEC24B SEC31A SEC61A2 SEC62 SEL1L2 SELENBP1 SELENOI SELENOT SEM1 SEMA5A SENP6 SENP7 SEPHS2 SEPTIN14 SERAC1 SERGEF SERPINE3 SESN2 SETBP1 SETD3 SETD4 SF1 SF3A1 SF3B1 SF3B2 SF3B4 SFPQ SFRP2 SFT2D3 SFXN1 SFXN5 SGF29 SGK1 SGSM2 SGTA SH3BGR SH3BP5 SH3D19 SH3GLB1 SH3RF2 SHANK1 SHMT1 SHOC2 SIDT1 SIDT2 SIRT4 SKIC3 SKP1 SKP2 SLBP SLC11A1 SLC12A3 SLC12A6 SLC12A7 SLC12A9 SLC13A4 SLC16A14 SLC17A7 SLC17A9 SLC18A1 SLC18B1 SLC19A1 SLC1A1 SLC1A7 SLC20A2 SLC22A13 SLC22A16 SLC25A1 SLC25A2 SLC25A20 SLC25A25 SLC25A27 SLC25A29 SLC25A3 SLC25A36 SLC25A44 SLC25A46 SLC27A4 SLC28A1 SLC2A13 SLC2A3 SLC30A3 SLC30A5 SLC30A9 SLC33A1 SLC35A1 SLC35A2 SLC35B2 SLC35B3 SLC35C1 SLC35D2 SLC35F1 SLC35F5 SLC35H1 SLC36A1 SLC37A3 SLC38A10 SLC38A12 SLC38A9 SLC39A11 SLC39A13 SLC39A7 SLC39A8 SLC39A9 SLC41A3 SLC49A3 SLC4A11 SLC4A1AP SLC51A SLC52A3 SLC5A7 SLC5A8 SLC61A1 SLC66A2 SLC68A1 SLC6A1 SLC6A15 SLC71A1 SLC75A1 SLC7A10 SLC7A4 SLC8A1 SLC8B1 SLC9A1 SLC9A2 SLC9A4 SLC9A5 SLC9B2 SLCO1A2 SLCO4C1 SLK SLTM SLU7 SMAP2 SMARCA4 SMARCC1 SMARCD1 SMC1A SMC2 SMC3 SMC6 SMG1 SMG8 SMPDL3B SMYD2 SNAP91 SNAPC3 SNAPC4 SND1 SNED1 SNF8 SNRK SNRNP200 SNRNP40 SNRPA1 SNTB2 SNX12 SNX14 SNX15 SNX17 SNX27 SNX33 SOAT1 SON SORL1 SOS1 SOX4 SPAG16 SPARC SPART SPAST SPCS3 SPG7 SPHK2 SPNS1 SPO11 SPOCK2 SPOUT1 SPPL2A SPRYD3 SPSB1 SPTAN1 SPTLC2 SRBD1 SRD5A1 SRD5A3 SREBF1 SRM SRPK1 SRPRA SRRM1 SRRM4 SRSF7 SSB SSBP2 SSR2 SSR3 SSR4 SSRP1 SSUH2 ST7 STAM STARD10 STARD7 STAT2 STAU2 STIP1 STK25 STK39 STK4 STOML2 STRADB STRAP STRIP1 STRN3 STT3B STUM STX11 STX1B STX6 STXBP5L STYX SUCLA2 SUCLG1 SUCO SUGT1 SULF1 SUOX SUPT16H SUPT4H1 SUPV3L1 SURF4 SUSD2 SVIL SYDE2 SYNCRIP SYNGR1 SYNJ2BP SYNM SYT11 SYT16 SZT2 TAB1 TACR2 TAF1 TAF10 TAF11 TAF12 TAF2 TAF5 TAF6L TAF8 TAFAZZIN TAGAP TALDO1 TAMALIN TANC2 TANGO6 TAPT1 TARBP1 TARS3 TAS1R3 TASP1 TAT TATDN2 TATDN3 TBC1D13 TBC1D20 TBC1D23 TBC1D24 TBC1D26 TBC1D2B TBCA TBCB TBCD TBCEL TBCK TBL3 TBP TCAIM TCOF1 TCP1 TCP11L1 TDO2 TDP1 TECPR1 TECRL TELO2 TENM1 TEX2 TFAP4 TFDP1 TFIP11 TFPI TGDS TH THADA THOC2 THOC3 THOC5 TIAM2 TIE1 TIMELESS TIMM50 TINAGL1 TJP1 TKT TLE5 TLN1 TM9SF3 TMC3 TMCC2 TMCO1 TMED2 TMEM115 TMEM120B TMEM129 TMEM131 TMEM135 TMEM144 TMEM147 TMEM161A TMEM17 TMEM201 TMEM245 TMEM258 TMEM259 TMEM33 TMEM39B TMEM41B TMEM53 TMEM67 TMEM87B TMEM94 TMLHE TMOD1 TMPPE TMTC2 TMUB1 TNFAIP1 TNFAIP2 TNK2 TNNT2 TNPO2 TOE1 TOM1L2 TOMM40 TOP2A TOR2A TPD52 TPK1 TPP2 TPRKB TPST1 TRAK1 TRAM2 TRAPPC11 TRAPPC9 TREH TRIM2 TRIM3 TRIM32 TRIP11 TRIP13 TRIP4 TRMT10A TRMT44 TRMT61A TRPC1 TRPM4 TRPV1 TRRAP TSC22D1 TSG101 TSPAN12 TSPO2 TSPYL4 TSR3 TST TTBK2 TTC1 TTC17 TTC21A TTC27 TTC36 TTC38 TTC5 TTF2 TTLL12 TTLL4 TTN TTYH1 TUBA4A TUBB2A TUBD1 TUSC3 TUT4 TWF2 TWNK TXLNB TXNDC17 TXNRD1 UAP1L1 UBA1 UBA3 UBA5 UBASH3B UBD UBE2D3 UBE2F UBE2K UBE2R2 UBE3B UBE4B UBR2 UBR3 UBR4 UBR5 UBXN4 UBXN6 UCHL1 UCKL1 UFD1 UFL1 UFSP2 UGCG UGDH UGGT1 UGT3A1 ULK2 UMPS UNC13B UNC45B UNC5B UNC79 UNC80 UNC93A UNG UNK UPB1 UPF1 UPP2 UPRT UQCRC2 UQCRH URB1 UROC1 USO1 USP12 USP15 USP17L11 USP19 USP24 USP28 USP30 USP39 USP7 UTP15 UTP25 UTS2R UVSSA UXS1 VAC14 VAMP8 VANGL1 VAPA VARS2 VDAC1 VMO1 VMP1 VPS13A VPS16 VPS26B VPS29 VPS35 VPS35L VPS37C VPS39 VPS41 VPS50 VPS53 VPS72 VWA8 WASHC3 WASHC4 WASHC5 WDFY3 WDR11 WDR19 WDR24 WDR3 WDR35 WDR36 WDR37 WDR44 WDR45 WDR46 WDR47 WDR48 WDR55 WDR62 WDR72 WDR74 WDR81 WDR83 WDTC1 WIPI2 WNT9B WRN WT1 WWOX XDH XPC XPO1 XRN1 XRN2 XYLB YARS2 YBX2 YEATS2 YIF1B YIPF4 YJU2 YME1L1 YPEL4 YRDC YWHAE YWHAQ YY1AP1 ZBED1 ZC3H13 ZC3H14 ZC3H15 ZC4H2 ZCCHC13 ZCCHC24 ZCCHC4 ZCCHC8 ZCCHC9 ZDHHC12 ZDHHC16 ZDHHC24 ZDHHC3 ZDHHC5 ZEB1 ZER1 ZFAND2A ZFHX2 ZFYVE21 ZMPSTE24 ZNF319 ZNF384 ZNF521 ZNF541 ZNF598 ZNF706 ZNF710 ZNF830 ZNRD2 ZRANB2 ZSWIM6 ZW10 ZYG11A

Column: srep36766-s2.xls-Supplementary_Table_S1-Human_Gene
Caption: Supplementary Table 1
Genes (1274): A2M AAK1 AAR2 AARS1 AASDHPPT ABCA13 ABCB6 ABCB8 ABCC10 ABCC11 ABCD4 ABCF3 ABCG5 ABHD16A ABHD4 ABL2 ABLIM1 ACAD8 ACADM ACADSB ACBD4 ACBD6 ACLY ACOT9 ACOX1 ACOX3 ACP3 ACSL1 ACY1 ADA ADAM22 ADAMTS9 ADGRG1 ADPGK ADSL AFDN AGAP1 AGBL1 AGK AGL AGPAT2 AHCY AIFM1 AIMP1 AIPL1 AK1 AKAP10 AKAP12 AKIRIN1 ALDH1A2 ALDH3A2 ALDOA ALG6 ALG8 ALG9 AMOTL2 AMPD2 AMPH ANGEL1 ANK2 ANKFY1 ANKIB1 ANKLE2 ANKS1B AP2A2 AP2M1 AP3B1 APC AQP8 AQP9 AQR ARFGAP2 ARFGEF3 ARGFX ARHGAP44 ARHGEF12 ARHGEF19 ARID1B ARID2 ARID4B ARIH1 ARPP19 ARRB1 ARRDC1 ASAH1 ASB2 ASCL5 ASH2L ASPHD2 ASPM ASPSCR1 ATAD2 ATAD3B ATAT1 ATG3 ATG5 ATG9A ATL2 ATM ATP10B ATP13A1 ATP13A3 ATP1A4 ATP1B4 ATP2A1 ATP5F1A ATP5F1B ATP5F1D ATP5MC1 ATP5MG ATP5PB ATP6V0B ATP6V1B2 ATP6V1H ATPAF2 ATRN AVL9 B4GALT7 BAAT BACE1 BAIAP3 BAZ1A BBS1 BCAS3 BCKDHA BCKDHB BCL11A BCO2 BEST2 BIRC5 BKGD BLM BLTP1 BLTP2 BLTP3B BMPR2 BMS1 BROX BTBD7 BTRC BUB1 BUB3 BYSL C1GALT1 C9orf72 CACNA1A CACNA1I CACNA2D1 CACNB3 CACTIN CADPS2 CAMKMT CAP1 CAPN3 CARMIL3 CASP2 CC2D1A CCDC186 CCDC51 CCDC85A CCKAR CCNB1 CCNH CCS CCT7 CDC40 CDC45 CDHR5 CDK11A CDK12 CDK14 CDX1 CEBPZ CELF2 CELSR3 CENPF CEP250 CERCAM CERKL CERS4 CFAP36 CHAC1 CHAT CHD1 CHD4 CHD8 CHI3L1 CHID1 CHP1 CHPT1 CHSY1 CIP2A CISD2 CKMT1A CLASP2 CLCN5 CLCNKA CLEC19A CLK3 CLN3 CLSPN CLSTN1 CLUH CLYBL CNDP2 CNGA4 CNIH2 CNKSR2 CNN2 CNNM3 CNOT1 CNOT2 CNOT8 CNPY4 COASY COCH COG3 COG4 COL4A2 COPB1 COQ4 COQ6 COQ7 COQ8A CORO1B COX4I1 COX6B2 CPB1 CPEB4 CPNE5 CPSF6 CREB3 CREB3L1 CRELD2 CREM CRIM1 CRYAB CSK CSNK1D CTH CTNNA3 CTNNB1 CTPS1 CTSA CTSB CTSO CUBN CUL4A CWF19L1 CYB561 CYB5R1 CYFIP2 CYLD CYP27B1 DAAM1 DAO DBR1 DCAKD DCTN6 DCUN1D1 DDR1 DDX1 DDX10 DDX17 DDX23 DDX39B DDX4 DDX60 DENND2A DENND4B DENND6A DGCR8 DGKE DGKH DHCR7 DHRS12 DHRS13 DHRS7B DHRS9 DHTKD1 DHX9 DIP2B DISP2 DLAT DMWD DMXL2 DNAJA1 DNAJC14 DNAJC2 DNAJC25 DNAJC9 DNM2 DNMBP DOCK2 DOCK8 DOCK9 DOP1A DOT1L DPAGT1 DPF2 DPH2 DPP9 DPY30 DRAM1 DRC4 DSCAM DST DTNA DUOX2 DUS3L DUSP12 DUSP18 DVL3 DYM DYNC1H1 DYNC2H1 DYRK3 E2F4 E2F7 ECHDC2 ECI2 EDEM2 EEA1 EEF1A1 EEF1D EEF1G EEIG1 EFR3B EHD4 EI24 EIF2A EIF2AK3 EIF2B1 EIF3C EIF4A2 EIF4E EIF4E2 EIF4G1 EIF6 ELAC1 ELAPOR1 ELAVL4 ELF5 ELMO2 ELP1 EMC9 ENO2 ENOPH1 ENPP6 ENPP7 ENTPD1 EPB41 EPN3 EPS15L1 EPS8 ERAP1 ERC1 ERCC3 ERCC6L2 ERMP1 ESPL1 ETFA ETV6 EVI5 EXD3 EXOC4 EXOC5 EXOC6B EXOSC1 EXOSC7 EXTL3 FADS3 FAH FAM135A FAM161B FAM50B FANCD2 FARS2 FAXC FAXDC2 FBXO11 FCHO1 FDXACB1 FERMT1 FEZ1 FGD3 FGFR2 FGR FHIP1B FHL2 FILIP1L FLII FMO2 FNBP1 FNDC3B FNIP1 FNTA FOLH1 FOXA1 FOXO3 FOXP3 FPGS FRAS1 FRMD4A FRMD6 FRMPD4 FRS2 FRYL FTSJ1 FUT1 GABBR2 GABRA3 GABRB2 GAD2 GALNT1 GALR1 GALT GANC GAPDH GAPVD1 GART GATA3 GBA2 GBF1 GCNT7 GDA GET3 GFPT1 GGA2 GINS3 GIT2 GK GLB1L GLCE GLDC GLG1 GLI2 GLRX GLUD1 GLUL GMPS GNL2 GNL3L GNPDA1 GNPNAT1 GORASP2 GOSR1 GPHN GPHRA GPI GPR19 GPT GRAMD4 GRB10 GRIA4 GRIN2B GRK4 GSKIP GTF2H4 GTPBP2 GULP1 GYG2 H4C16 HADHA HADHB HARS1 HBS1L HCFC2 HDAC5 HDLBP HEATR1 HEATR5A HECA HECTD1 HERPUD1 HEXA HGD HIF3A HINT1 HIP1 HIPK1 HLF HMBOX1 HMGCS2 HNF4A HNRNPL HNRNPU HRG HS3ST3B1 HSCB HSD17B10 HSF4 HSPA1L HSPA5 HSPB3 HTR1A HTR3D HTR7 HYAL3 HYOU1 ICMT IFIH1 IFT122 IFT46 IFT56 IFT70A IFT88 IGSF10 ILK IMMT INMT INPP4A INPP5A INPP5E INTS1 INTS2 INTS3 INTS9 INVS IQGAP2 IQSEC2 IRF2BP1 IST1 ISYNA1 ITFG1 ITGA3 IVD IVL JMJD8 JPH4 KANK1 KARS1 KAT6B KATNAL1 KCNC4 KCNH2 KCNH5 KCNJ16 KCNK3 KCTD16 KCTD20 KDM2B KDM4D KDM6A KDM8 KIAA0930 KIF13B KIF15 KIF1B KIF21B KIF24 KIF26B KIF5C KLC3 KLHDC8A KLHL2 KNTC1 KSR1 KYAT1 L2HGDH LAMA1 LAMA5 LAMTOR2 LARGE1 LARP1B LARP4 LARS1 LCOR LDB2 LDLR LGALS3 LGALS9C LHCGR LHPP LIMCH1 LMAN1L LMBR1L LMF1 LMLN LMNB1 LPIN3 LRCH1 LRIG1 LRRC20 LRRK1 LVRN LYPLAL1 MACF1 MAGI2 MALT1 MAN2B1 MAP1A MAP1LC3A MAP2K1 MAP2K7 MAP3K4 MAPK7 MAPKAP1 MAST1 MAT1A MATN2 MAX MBLAC1 MBNL3 MBOAT1 MBTPS2 MCCC1 MCF2L2 MCHR2 MCM4 MCM7 MDN1 MECR MED20 MED6 MEGF11 MEGF6 MEGF9 MEIS3 METTL16 METTL8 MFSD12 MGA MICU3 MIGA2 MINK1 MISO1 MKRN1 MLXIP MMAB MMADHC MMP19 MMUT MNAT1 MNMIP1 MOB3B MOCOS MOGAT2 MON1A MON2 MPDZ MPI MPPED1 MROH2A MRPL17 MRPL19 MRPL37 MRPL43 MRPS15 MRPS21 MSH6 MSI2 MSN MTCH1 MTERF4 MTHFD1L MTMR1 MTMR7 MTO1 MTRF1 MTRFR MTSS2 MTX3 MUC12 MUC16 MUC4 MVB12B MVK MXD3 MYCBP2 MYEF2 MYH15 MYLK MYO1G MYO5C MYRF NAB1 NADK2 NAGK NAPEPLD NAPSA NASP NAV1 NBEA NCAM1 NCAPD2 NDOR1 NDST1 NDUFA10 NDUFAF7 NDUFS7 NEDD4L NEMP2 NEO1 NFASC NFKBID NFX1 NGLY1 NIFK NIN NIP7 NIPAL4 NIPBL NIT1 NKX2-4 NKX6-1 NLE1 NMT2 NOC2L NOC3L NOC4L NODAL NOL6 NOL9 NOLC1 NOM1 NOP56 NPEPPS NPHS1 NPLOC4 NPR2 NPY5R NR1D2 NSF NT5C2 NTHL1 NUCLEOLIN NUDT10 NUDT19 NUDT8 NUF2 NUMB NUP155 NUP210L NUP62CL NUP98 OAT OBSCN OC90 OGA OLFML1 ORC2 OSBP OSBPL8 OSBPL9 OTUB1 PA2G4 PABPC4L PABPN1 PACS2 PAFAH1B1 PAPOLG PAQR3 PAQR6 PARD6A PARN PARVB PAX7 PAX9 PBRM1 PCBP4 PCGF3 PCK2 PCSK7 PDCD10 PDE12 PDE1B PDE7A PDK2 PDPR PDS5B PELI1 PER3 PERP PEX13 PFKFB1 PGAM5 PGAP2 PGGT1B PGM2L1 PGP PGRMC2 PHF8 PHLPP1 PHYHIP PI4K2A PIAS1 PIEZO2 PIGG PIGT PIGV PIK3C2A PIK3R4 PIM1 PITPNB PITPNM1 PITX1 PKP2 PLA2G6 PLCL1 PLCXD3 PLD4 PLEKHG2 PLEKHG5 PLK1 PLK4 PLPP7 PLXDC2 PLXNB3 PMM1 PNPLA6 PNPLA8 POGZ POLG POLR2A PON2 POR POU3F3 PPA1 PPAN PPARD PPCS PPFIBP2 PPM1D PPP1R11 PPP1R12B PPP1R37 PPP1R3E PPP1R8 PPP1R9A PPP2CA PPP2R2C PPP2R5C PPP4R3B PPP5C PPP6C PPP6R3 PRDM2 PRDM4 PRDX6 PRICKLE2 PRKAA2 PRKAG1 PRKAR1A PRKCH PRKCSH PRKD1 PRKDC PRMT7 PROM2 PROP1 PRPF19 PRPF31 PRPF40B PRPF8 PRPS1 PRR5-ARHGAP8 PRRC1 PRRC2B PSD3 PSEN2 PSMA4 PSMA8 PSMC1 PSMC2 PSMC5 PSMD11 PSMD6 PSMD7 PSME4 PTCH1 PTCHD1 PTK2 PTPN22 PTPN23 PTPN4 PTPRB PTPRC PTPRE PTPRH PTPRN PTPRT PYGB QTRT2 R3HDM2 RAB11FIP4 RAB14 RAB26 RAB27A RAB33B RAB3IL1 RABEP2 RACK1 RAD17 RAD21L1 RAD23B RAD54L RAE1 RANBP17 RAP1GAP RAPGEF1 RAPGEF4 RASA4 RASAL2 RASSF1 RASSF8 RBFOX3 RBM25 RBM39 RBMS2 RC3H2 RCC1L RECQL REM2 RERG REV1 RFX2 RGPD6 RGS20 RGS9 RHBDF2 RHBG RHEBL1 RIC1 RILPL1 RIMS3 RINL RIOX2 RIPOR1 RLIM RMC1 RMDN3 RNASEH2A RNF133 RNF141 RNF145 RNF170 RNF20 RNF207 RNF25 RO60 ROBO2 RORA RPAP2 RPH3A RPL18A RPL19 RPL30 RPL4 RPL7A RPL9 RPLP1 RPS2 RPS5 RPS6 RPS6KA5 RPS6KB2 RRAGC RRAS RRM1 RRP9 RSBN1L RSRP1 RSU1 RUNDC1 SALL2 SAMD4A SAMD8 SAR1A SART3 SAT1 SBK1 SBNO1 SCARB2 SCNN1D SCYL1 SDF2 SEC14L1 SEC22C SEC24B SEC31A SEC61A2 SEL1L2 SELENBP1 SELENOI SEPHS2 SERPINE3 SF3B4 SFPQ SFXN1 SFXN5 SGK1 SGSM2 SGTA SH3GLB1 SH3RF2 SHANK1 SLBP SLC11A1 SLC12A3 SLC13A4 SLC16A14 SLC17A7 SLC18A1 SLC19A1 SLC1A1 SLC1A7 SLC20A2 SLC25A1 SLC25A20 SLC25A27 SLC25A3 SLC25A44 SLC25A46 SLC27A4 SLC28A1 SLC2A13 SLC2A3 SLC30A3 SLC30A5 SLC33A1 SLC35A2 SLC35D2 SLC35F5 SLC35H1 SLC36A1 SLC39A7 SLC39A8 SLC41A3 SLC49A3 SLC52A3 SLC5A7 SLC5A8 SLC68A1 SLC6A15 SLC71A1 SLC75A1 SLC7A10 SLC7A4 SLC8A1 SLC9A5 SLC9B2 SLCO1A2 SLCO4C1 SLK SLTM SLU7 SMAP2 SMARCA4 SMARCD1 SMC1A SMC6 SMG1 SMG8 SMPDL3B SMYD2 SNAP91 SNAPC3 SND1 SNF8 SNRPA1 SNX12 SNX15 SNX27 SNX33 SOAT1 SOCS7 SON SORL1 SOX4 SPAG16 SPARC SPCS3 SPHK2 SPNS1 SPOCK2 SPPL2A SPSB1 SPTLC2 SRCIN1 SRD5A3 SREBF1 SRPK1 SRRM4 SSB SSBP2 SSR3 SSR4 SSRP1 SSUH2 STAM STARD7 STAT2 STAU2 STIP1 STK25 STK39 STK4 STOML2 STRADB STRN3 STT3B STUM STX1B STXBP5L SUGT1 SULF1 SUOX SUPT16H SUPV3L1 SVIL SYDE2 SYNCRIP SYNGR1 SYNJ2BP SYT11 SZT2 TACR2 TAF12 TAGAP TALDO1 TAMALIN TANC2 TAP2 TARBP1 TASP1 TATDN2 TATDN3 TBC1D13 TBC1D24 TBC1D26 TBC1D2B TBCD TCAIM TCOF1 TDO2 TDP1 TECRL TELO2 TEX2 TFDP1 TFIP11 TGDS THADA THOC2 THOC3 TIAM2 TIE1 TIMELESS TINAGL1 TJP1 TKT TLE5 TLN1 TMC3 TMCC2 TMED2 TMEM120B TMEM129 TMEM131 TMEM144 TMEM147 TMEM161A TMEM17 TMEM185A TMEM39B TMEM87B TMOD1 TMUB1 TNFAIP2 TNK2 TNPO2 TOE1 TOM1L2 TOMM40 TOR2A TPD52 TPK1 TPP2 TPRKB TRAK1 TRAPPC11 TRAPPC9 TRIM59 TRIP4 TRMT10A TRPC1 TRPV1 TSC22D1 TSPAN12 TSPO2 TSPYL4 TSR3 TST TTBK2 TTLL12 TTN TTYH1 TUBB2A TUBD1 TUT4 TXNRD1 UBA1 UBA3 UBASH3B UBE2D3 UBE2F UBE4B UBR3 UBR4 UBR5 UBXN6 UFSP2 UGDH UGGT1 UGT3A1 ULK2 UNC13B UNC45B UNC5B UNC79 UNG UNK UROC1 USO1 USP12 USP15 USP17L11 USP28 UTP15 UXS1 VAMP8 VANGL1 VAPA VARS2 VDAC1 VMP1 VPS13A VPS16 VPS26B VPS29 VPS35L VPS37C WASHC3 WDR11 WDR24 WDR3 WDR72 WDR74 WDR83 WNT9B WT1 XPC XPO1 XYLB YARS2 YBX2 YJU2 YPEL4 YRDC YWHAQ ZBED1 ZC3H13 ZC4H2 ZCCHC8 ZDHHC24 ZDHHC3 ZEB1 ZFHX2 ZFYVE21 ZNF319 ZNF541 ZNF710 ZRANB2
